Paper: PMC9447897
Gene lists read by software from the paper's tables and supplementary files (Rummagene). Names were converted to human gene symbols, whatever the organism studied; row order is not kept.

Column: pone.0269126.s002.xlsx-RFE_SVM_genes-The_candidate_gene_list_identified_by_RFE-SVM_model; pone.0269126.s002.xlsx-RFE_SVM_genes-Unnamed_1
Caption: of RFE-SVM features. The full list of the 76 candidate biomarkers is illustrated in (**S2 Table**)  The candidate gene list identified by RFE-SVM model.(XLSX)  Click here for additional data file
Genes (49): OTUD1 HBB NCKAP5 FABP4 RTKN2 SMAD6 RGS9 CLEC4M ADRB2 WNT3A FAM107A TEK C10orf67 CD300LG CAVIN2 ANGPT4 SH3GL3 SPOCK2 RGCC S1PR1 HBA2 CD5L OTC ADRB1 SLC4A1 STX11 GPM6A TMEM100 SPAAR FCN3 ALAS2 SLC6A4 TNNC1 SSTR4 SEMA3G CLEC3B EPAS1 AGER SOX17 ADGRE3 VIPR1 SFTPC HS3ST2 HPR FMO2 CHRM1 RAMP3 HBA1 HBM

Column: pone.0269126.s003.xlsx-RF_genes-The_candidate_gene_list_identified_by_Random_forest_model
Caption: Fig 2C. The random forest was generated using 1261 features, which are listed in (**S3 Table**)  The candidate gene list identified by random forest model.(XLSX)  Click here for additional data file
Genes (842): CCN1 FBXO28 POLQ HIC1 TSPAN8 MRPL53 NXPH3 ROBO4 SVEP1 RAMP2 LILRA5 FGD5 HBB PRICKLE2 RASIP1 COA1 LILRB3 STIL MYOC SFTPA1 MYADM STX11 FHL5 GTPBP1 SOX7 DSCC1 MCM10 ADTRP C20orf96 NOVA2 ZNF827 NRG3 ENG ZDHHC9 NDC80 MTMR4 SLC19A3 CBX7 SLC25A16 FGFBP2 ZP3 TAMALIN PMM2 SNRK PTPRQ DUS4L MRPL19 SERPING1 LGI3 EMP3 SERTM1 CHGB VIPR1 JAM2 GATA2 KERA CYC1 SPINK2 ZNF239 NCAPH CASK CD101 PLEK2 NKRF CYSLTR2 DOCK8 KLHL4 NIPSNAP3A PCNA PFDN4 BTN3A1 SMIM18 RFLNB COLEC10 EIF4A3 MEIG1 IGFBP6 UHRF1 CNOT11 CPZ TCEA3 DECR2 STK38 ZFYVE9 SLC11A2 LACTB2 SH3GL3 TNFRSF1B LBX2 GPX3 FXYD1 CHD7 PALB2 CDC20 INKA1 OLFML1 LYPD1 SEMA5A MYL9 TMEM79 TRIM14 IL7R OVCH2 KIF4A EPN3 PLA2G5 NLN IGSF10 H2BC7 OR6K3 ENDOD1 RPP40 RS1 SYNGR1 HLTF SGCG LDHB CACNA1S MS4A8 CLEC4M LMNB1 MMRN2 QTRT1 CCN4 ANGPT1 CHRNA2 SLC9B1 GRHL3 LIN7A CSRNP1 NKAPL LIM2 SPC24 VMP1 SPAG5 TMT1A POPDC3 SAMHD1 RASSF1 CDC25C PGM2L1 ANXA8L1 RAG1 TOP2A GRIA1 TIMCC MARVELD3 FREM3 NEIL3 ARHGAP25 EFNA3 SELP FCN3 TAF1D NOP2 STX1A SLC24A3 ZNF114 LTBP2 ANKRD1 CLIC5 RNF144B SEMA6A PDLIM3 VSIG4 VWF CCNF EZH2 SRP54 MON1B RIN3 GPSM2 DLGAP5 KIF2C CEACAM4 EXO1 GSR AKAP11 CCNE1 PABPC1L AURKA UPK3B CLEC3B HBM TRIM55 CCNB1 NFATC1 TOP6BL MEIS1 PLEKHH2 HSPB2 CRTAC1 KANK3 ADRB1 KHDC4 BCHE CCDC185 CEP55 ARHGEF15 KIF18B KIR3DL3 JPH4 AOC3 POLB CA4 DOK2 KLHL41 TRIM58 MAD2L1 GATA3 RAD54L ERI2 ZCCHC9 CD300LG ARSH MRPL36 RFC4 CD53 GINS1 TNNC1 RGS9 TMEM147 UBE2T CABLES2 CHEK2 EMCN RADX DNA2 CLK2 TMEM184A MFAP4 SIRPB1 PNMA3 WDR62 CALB1 SCUBE1 IRF8 TIPIN DACH1 FABP4 SLC27A6 SPAAR PTK6 GPM6A MCEMP1 WWC2 KLHL33 EVA1A FAM53C CDC45 CERS6 SLC43A2 SLC67A2 PARP9 CRTC3 CNTN6 GPD1 PTPN21 CTXND1 TRIM46 FMO2 CYGB PC RASGRP4 TNR SPMIP6 CHRM1 SFXN4 EPHA10 IQANK1 CCL24 PIGL CXCL13 NEK2 TYMS SLC25A17 ATP6V1C1 ARL17A DUSP1 PLK1 TRIM22 DENND6A MCHR1 HBA2 ATMIN MELK C2orf68 E2F3 MED21 GJA5 DUSP18 NMUR1 WDR19 CAV1 DKC1 TMT1B GAS6 GFRA2 PKMYT1 SLIT3 ADGRE1 MAS1L FCGR3A NXF3 RASAL1 MAMDC2 FGF10 COX18 TMEM100 CDCA8 ANLN FAM133A LRRC34 FAM110D GYPE MND1 IL20RA ACP5 SSBP1 PRR5-ARHGAP8 SLC12A4 SIGLEC11 ALDH18A1 GRK5 CLSPN RAVER1 L1TD1 FAM124B LAYN ARAP3 GPRIN1 EGR2 RHBDL1 ART1 PDGFB XKR9 ADA2 HTR3C AGER TICRR UHMK1 MYO19 MYBL2 LIMS2 FANCI ENOX1 SLC17A9 S100A2 XAGE3 H2BC5 TNNT3 PLAC9 NCKAP5 SLC36A1 AQP11 BMP8A EFNA4 GLIPR2 TNKS CALCOCO1 MTRFR ANKRD29 CCDC43 GPC2 NPL PARP1 HMGB3 CLDN5 BMPR2 GTSE1 CDCA2 HK3 NDUFB5 PSAT1 FUT9 CAVIN2 GRIN1 UBE2C POLG2 VSNL1 GPT2 DONSON ZDHHC17 SPOCD1 ODAM RBP4 FLRT1 HJURP SEC24D GJB2 PURG SPTB TUBA3E IL6 ORC6 PI16 DAO FBXL2 GINS2 RPGRIP1L SERPINA2 PDCD5 FH SUMO1 PROK2 E2F6 MYO3B PRX SLC39A11 MYCBP PPM1L CTLA4 HS6ST2 INTS8 ERO1A PRAM1 SLC2A9 NCOA7 GRM1 C1QTNF7 INPP1 RCHY1 LMOD1 SSTR4 FAM107A SLC35F2 NQO1 CLCN5 NHLH2 ARMCX1 SLC7A5 GCOM1 NME1 RETN RPE LRRC25 DEPDC1 HBEGF COL28A1 FAM220A SRPK1 FKBP11 DNAJB1 LSM2 IL2RB FERMT2 CYP1A2 YAE1 IL4I1 AAGAB PYCR1 NPM2 ITGAX BRIX1 ZGRF1 LONRF1 NCF2 THBS2 SHMT2 BUB1B NCAPG SOX17 RPAP2 KIF15 XPNPEP3 GGPS1 ST8SIA6 SFTPC PEAK1 S1PR1 CFAP77 VXN CHRNA3 EIF2AK1 LCTL ARHGAP44 EEF1E1 OTC ANGPT4 GALNT7 ALG1L2 CDC6 TM6SF1 GPC3 DKK2 RGCC AIM2 PCLAF CHD5 FCRL5 NXPH4 GIMAP1 SFTPA2 CLDN24 C1QB TCF4 WNT3A TFAP4 FHL1 NUP210L FUT3 GPIHBP1 DDX11 TUBB3 ST6GALNAC5 ST8SIA1 FBXO16 PFDN6 MSMO1 CCNO THEMIS2 DDC KNTC1 PCDHGA10 PLEKHN1 GSTM5 GABRR2 PTBP3 PLPP5 POLR1B KIF14 DUS1L CYP24A1 UGDH MAP3K7 LMCD1 IGFLR1 A2ML1 C5orf34 MRPL37 ADRB2 CDH2 CFAP61 MICOS13 NKAIN1 ALDH9A1 JAK2 CAV2 IGSF9 COX4I2 ATG12 SLC25A12 ZNF570 ALAS2 CDK19 LDB2 FAAH2 MCIDAS ASXL1 DEFB113 TUBB6 C10orf120 PPP1R14D B3GALNT1 PTPRB CD5L MIS18A NECTIN4 MTMR14 CCL14 ADH1B OCIAD1 LRRC36 RAB26 FRMD5 TEK GSTA3 C5AR1 PDE2A ALB ESCO2 ITGAM NT5C2 CDC25A PCDHB14 EDNRB PLCE1 CD93 PDK1 OTX1 PANK3 EML4 ITLN2 ECSCR DNAH14 MAPK15 FRMPD3 TUBB1 PHKG2 PSTPIP1 SLC11A1 NUP155 IKBKE CCDC159 BUB1 CFP C1orf74 SH2D3C MDK GGH MMP11 LXN RAB28 AKAP17A RIPOR3 GIMAP1-GIMAP5 CLDN12 ADM2 SMAD6 HSPB6 FAM3C ENPP2 PRSS41 SAPCD2 SLC6A4 FOXJ2 TMEM273 MAP4K1 MXRA5 PIP5KL1 KRTAP3-1 KCNMB3 CYP27C1 NPNT ORM2 ATP10B ZEB2 SYT15B ANOS1 NIFK GNAQ KDELR3 UNC5CL TKTL1 DIRAS1 FARSB TSPAN32 CNTN1 SEMA3G SKP2 BBIP1 MAST1 GCSH RGS7 FOXM1 SKA3 UFM1 AP1S1 ETS1 ABCB6 CLDN18 IQGAP3 CXCL9 REEP2 ADGRL2 CCL23 ICAM2 PFKP ZNF454 TNNI2 ZNF665 C1orf87 THSD1 ARHGEF39 CLEC1A PDCD6 E2F8 EMP1 SGO1 ANKRD17 WFIKKN2 PKD2L1 EFCC1 AIRIM ARHGEF26 TUBGCP6 INMT ADGRE3 KIF26B PCDH19 HSPB8 KCTD2 SMPDL3B DEPDC1B TMEM185B VEGFD SASH1 CCRL2 MUC1 MMACHC NACAD EPAS1 PIERCE1 HLX SRC SGO2 CASKIN2 FGR ASB8 CENPL SIX4 MCM4 ACTN2 RANBP1 PNMA5 TEDC2 CEP63 KDM6B NCOA5 RXFP1 RTKN2 C1orf162 PROM2 POMT2 CRYL1 STAG1 CCNB2 RALGDS ZNF280C C1orf226 CDCA3 TMEM177 DYNC2I2 FOXF1 PRELP WDHD1 CD52 RCC1 ZNF138 SNX20 NUBP1 LGALSL CNKSR2 FGFR4 TRAPPC6B AHNAK2 ZNF518A CYP2R1 SLBP LGR4 LMO2 GIMAP8 AURKB UBASH3B FUBP1 GOLM1 LAT2 PAICS RNASE11 CPT1B TROAP CST1 CHAF1B PPAT PPM1F RAB44 EMP2 NRGN MEX3A TONSL ABCC8 KISS1R PAX5 TBX2 LDLR EMILIN2 ZRANB3 SRPRB C20orf202 ATPSCKMT PTGES3 LAMP3 GPR35 PLPP2 INCENP ANGPTL7 GORASP2 ERCC6L DHRS7B NUF2 YY2 CPNE7 ARHGEF6 RBMS2 PDPN CALCRL FEZ1 SLC3A1 GOLGA6L24 KCNT2 SACK1A IGFALS TNFRSF25 BRCA2 PLA2G4A SFXN1 C10orf67 LMAN2 CKAP2L SNORC ACADL HPSE2 SLCO2A1 XRCC2 DOK3 ADCY8 CDH18 ECT2 PALMD PDLIM2 PDE1C SNCB FPR2 TDRKH LRRC58 OLR1 CABYR CFAP161 CPAP ENTREP1 AGAP5 RHBDL2 SPOCK2 CLNS1A BMF WFS1 MED17 ADAMTS8 NOPCHAP1 DNAJC11 HSPA2 ZNF707 TIMM8A WDR75 PNPLA7 MPZL1 PCED1B VWC2 UNC5A CLEC14A FBXO32 THBD

Column: pone.0269126.s003.xlsx-RF_genes-Unnamed_1
Caption: Fig 2C. The random forest was generated using 1261 features, which are listed in (**S3 Table**)  The candidate gene list identified by random forest model.(XLSX)  Click here for additional data file
Genes (842): BRCA2 COX18 CRTC3 EPHA10 HK3 TUBB3 WNT3A WDR62 ANGPT1 SYNGR1 ZNF570 S100A2 NCF2 ANXA8L1 MT-ND1 CCNB2 PTPRB MFAP4 GPD1 RFLNB MUC1 CST1 CNOT11 RNF144B ENTREP1 ITGAM LMO2 PHKG2 XPNPEP3 SAMHD1 CCNB1 EFNA3 GATA2 TCF4 TMEM184A ARHGEF6 TRIM58 ST8SIA1 C1orf226 KCNT2 RGS7 TEDC2 SOX7 ALDH9A1 MCHR1 MAP4K1 NDUFB5 CCN4 SRP54 ST6GALNAC5 LIN7A SLCO2A1 LSM2 TIPIN NUP210L SCUBE1 DIRAS1 DNAJB1 DAO FAM124B TEK CLEC14A FRMD5 NOVA2 MAS1L RIPOR3 CCDC185 DNAH14 GSTM5 FUT9 MEIG1 ADGRE1 ZNF114 NPL GSR POPDC3 PNMA5 SPMIP6 SLC25A16 TNNI2 CALCOCO1 JPH4 KIF18B ASXL1 EIF4A3 TMEM79 LXN AAGAB ZFYVE9 RASAL1 GABRR2 GAS6 CYSLTR2 TNNT3 INPP1 CDC45 CDCA2 MND1 HJURP FLRT1 TDRKH ANGPT4 CAV1 C1QB VWC2 MAMDC2 SKP2 RAB28 SLC6A4 RAD54L GPC3 C5AR1 LILRB3 RAMP2 GGH CCL23 SLBP CBX7 ESCO2 CYGB GCSH RCHY1 AGAP5 NUBP1 PGM2L1 PDE1C DKC1 FARSB HMGB3 CCNF SLC17A9 CERS6 DEPDC1B FXYD1 SLC35F2 CRTAC1 ALDH18A1 ARSH DONSON SPAAR EPN3 PDK1 UBE2T FAM110D MYO3B PARP1 PFKP DUSP1 EGR2 UNC5CL EDNRB C5orf34 RALGDS MIS18A CFP NFATC1 CAV2 SASH1 SPAG5 FERMT2 SH2D3C DNAJC11 KNTC1 CA4 FGFR4 ADRB1 CDC25C TAF1D GTSE1 TMEM273 LAMP3 NRGN ARHGEF26 TOP2A NECTIN4 TMEM185B NXPH4 ADA2 MMRN2 ZNF707 INCENP ZRANB3 CCL14 PDGFB CRYL1 SEMA3G PABPC1L HBM ERI2 CYP24A1 RAVER1 MAST1 AURKA ZGRF1 E2F6 NME1 PIGL MON1B ZDHHC17 VXN KIR3DL3 PLPP5 CYP1A2 ZNF280C RIN3 TCEA3 KIF14 EXO1 ADM2 ZNF138 PIERCE1 FBXO16 INTS8 MTRFR DUS1L VEGFD SLC19A3 RAG1 IL7R FBXO28 UNC5A PRELP DNA2 SRPK1 ENOX1 OVCH2 SACK1A EML4 PCLAF GPRIN1 POLB BUB1 FCRL5 ANKRD1 RS1 AQP11 GLIPR2 TIMM8A PYCR1 NKAPL MYO19 FAM133A UBE2C TRIM55 PCDHGA10 CHEK2 PKD2L1 CLEC4M PMM2 TNKS PLA2G4A PROM2 NLN GIMAP1 FOXJ2 PDE2A CYP2R1 SLC2A9 BTN3A1 NUP155 MCM4 ADGRE3 TMEM147 THEMIS2 CLNS1A LIM2 AP1S1 WFS1 RBMS2 A2ML1 BMF SVEP1 RTKN2 ZP3 MYOC AOC3 WDR75 SLC24A3 CHRNA2 HLTF POMT2 CHD5 COL28A1 UHRF1 SLC27A6 CCNO FGFBP2 EZH2 FCGR3A EMP3 SGO2 SLC12A4 GRM1 H2BC7 FKBP11 C1orf87 CLDN12 CYP2D7 MED21 WDR19 NT5C2 DENND6A MRPL19 CCDC159 MAPK15 EFCC1 FAM107A SPOCK2 E2F8 YY2 GPM6A CDH2 SLC39A11 CHAF1B IRF8 SEMA5A VMP1 YAE1 TNFRSF25 DDX11 VSNL1 FUBP1 PPP1R14D KISS1R SKA3 SMIM18 KANK3 GORASP2 CD52 TUBA3E NUF2 RBP4 GJA5 KERA PPM1L CDK19 SLC36A1 ROBO4 DOCK8 PAICS CSRNP1 LMAN2 MMP11 POLR1B STX1A TONSL XAGE3 PPM1F RCC1 ENPP2 RAB44 CENPL SRPRB RPP40 NMUR1 FAAH2 HSPB2 MCIDAS CLEC3B LRRC34 HSPB8 FRMPD3 PIP5KL1 RNASE11 CD93 FBXL2 TNFRSF1B GPT2 CD53 PLK1 SFXN1 GSTA3 TYMS AKAP17A CABLES2 TAMALIN NQO1 ARAP3 PALB2 FHL1 MYBL2 CEP63 NCAPH SLIT3 MCM10 CEP55 SELP KLHL41 PLEKHH2 THBD NIPSNAP3A TNNC1 EMCN SLC43A2 TUBB6 PROK2 FAM53C SUMO1 SLC3A1 SRC KCNMB3 PDLIM3 PLPP2 PNPLA7 OLFML1 ACADL RASIP1 PKMYT1 C10orf120 ADCY8 KDELR3 PLCE1 PEAK1 SPC24 GIMAP8 CXCL9 COLEC10 ARHGEF39 TUBB1 RPE SIRPB1 ENG MTMR4 TNR SERTM1 SLC25A12 PFDN4 CALCRL LMCD1 CABYR MPZL1 PLEK2 GOLM1 NHLH2 IGFLR1 KIF2C HPSE2 TMEM177 HTR3C CYC1 MEIS1 CCDC43 RASSF1 ATG12 GPIHBP1 RFC4 CLDN18 EMILIN2 SSBP1 GPR35 UBASH3B XRCC2 PRAM1 GPX3 STK38 MRPL53 TRIM46 OTC C1orf162 MMACHC FBXO32 BUB1B C1orf74 NPM2 IGFBP6 DACH1 CDH18 PCNA POLQ CLK2 RANBP1 TICRR BMPR2 THSD1 CDC25A NXPH3 C10orf67 NOP2 IL2RB MEX3A ASB8 KIF4A RPAP2 ADAMTS8 PTPRQ AHNAK2 LILRA5 THBS2 NCKAP5 IKBKE SLC67A2 CNTN1 LRRC25 LAYN LAT2 ADTRP PFDN6 BRIX1 IQGAP3 PC IGSF9 TROAP C20orf96 MARVELD3 PTPN21 CNKSR2 ECSCR MYCBP PURG RHBDL1 SH3GL3 LGR4 CCNE1 CFAP161 TRAPPC6B CYP27C1 NCOA5 CXCL13 RADX NACAD RPGRIP1L PAX5 GCOM1 TMEM100 ALAS2 POLG2 FPR2 STX11 ORM2 SNRK SFTPA2 MRPL37 TM6SF1 ITGAX IL20RA SSTR4 PRR5-ARHGAP8 VSIG4 CFAP61 ARHGAP44 ZCCHC9 CKAP2L ATP6V1C1 AKAP11 PCDH19 OTX1 ACP5 PPAT LACTB2 ABCB6 PDPN GJB2 ALG1L2 CLCN5 VIPR1 RGCC ITLN2 CASK VWF SMPDL3B SGO1 ARHGAP25 KLHL4 LIMS2 NDC80 PDCD6 ACTN2 DYNC2I2 RXFP1 E2F3 FHL5 TSPAN32 LMOD1 SEMA6A TMT1B PDCD5 NKRF CAVIN2 ODAM CLEC1A SERPINA2 ALB LCTL HSPA2 FABP4 DSCC1 DUSP18 JAM2 KCTD2 TIMCC SFXN4 NOPCHAP1 SERPING1 GINS2 CFAP77 AURKB PARP9 HBEGF ECT2 CD101 NEK2 ATPSCKMT PANK3 CACNA1S GYPE NRG3 L1TD1 LGALSL FAM220A DDC LBX2 CLIC5 GPSM2 KIF15 NIFK MAD2L1 RAB26 SLC11A1 ERO1A FCN3 EPAS1 HSPB6 ABCC8 OCIAD1 KLHL33 SLC9B1 FGD5 PNMA3 LRRC36 ARMCX1 FGF10 QTRT1 FEZ1 RGS9 DEFB113 PLA2G5 TRIM14 INKA1 SMAD6 CPZ CDCA3 ART1 CTLA4 CHGB CTAGE4 MSMO1 DKK2 NEIL3 NCOA7 ST8SIA6 WFIKKN2 EIF2AK1 JAK2 FGR TFAP4 ATMIN CHRNA3 PCDHB14 COA1 DLGAP5 FUT3 BBIP1 LDHB KHDC4 PTGES3 SPINK2 PLEKHN1 SIGLEC11 UGDH MICOS13 DUS4L ERCC6L PRICKLE2 TMT1A CLDN5 KIF26B GATA3 GALNT7 SIX4 TUBGCP6 CCL24 PTK6 SPOCD1 NCAPG CHRM1 PLAC9 GINS1 LDB2 WDHD1 HS6ST2 GPC2 FOXM1 SHMT2 MRPL36 AIM2 MDK ZEB2 REEP2 CASKIN2 ATP10B XKR9 DOK2 LTBP2 SFTPA1 CDCA8 S1PR1 EVA1A ICAM2 PRSS41 UPK3B B3GALNT1 IL4I1 GRIA1 ADRB2 ZNF827 MTMR14 TBX2 NPNT SNORC BMP8A RHBDL2 UHMK1 ORC6 C1QTNF7 MCEMP1 ANLN SNCB ZDHHC9 RASGRP4 COX4I2 EEF1E1 FOXF1 NXF3 BCHE STIL MS4A8 CD5L CLDN24 DEPDC1 PI16 HLX ETS1 PTBP3 PRX EMP1 NKAIN1 ANOS1 KDM6B LDLR SPTB MYADM SLC25A17 PDLIM2 GRHL3 SNX20 GRK5 ANGPTL7 DOK3 ADGRL2 RETN AIRIM ANKRD29 ADH1B FANCI SLC7A5 DECR2 TOP6BL MAP3K7 C2orf68 HBA2 FMO2 LONRF1 CALB1 SFTPC SAPCD2 PSTPIP1 ZNF239 C20orf202 CDC20 INMT CDC6 CPNE7 OLR1 CNTN6 GNAQ EMP2 TKTL1 FREM3 MXRA5 ANKRD17 IGFALS IGSF10 ZNF665 LMNB1 TSPAN8 MYL9 GFRA2 IL6 SEC24D CEACAM4 GRIN1 WWC2 FH GGPS1 DHRS7B HBB EFNA4 CLSPN CCRL2 LRRC58 ARHGEF15 GTPBP1 PSAT1 HIC1 LYPD1 SLC11A2 ZNF518A MELK SOX17 AGER ENDOD1 CHD7 GIMAP1-GIMAP5 STAG1 CCN1 UFM1 PALMD PCED1B H2BC5 FAM3C OR6K3 ZNF454 KRTAP3-1 MED17 CPAP CPT1B TRIM22 CD300LG SGCG LGI3 ARL17A CTXND1

Column: pone.0269126.s001.xlsx-MI_SVM_genes-The_candidate_gene_list_identified_by_MI-SVM_model; pone.0269126.s001.xlsx-MI_SVM_genes-Unnamed_1
Caption: adding more features. The full list of the 19 MI-SVM features is listed in (**S1 Table**)  The candidate gene list identified by MI-SVM model.(XLSX)  Click here for additional data file
Genes (16): CAV1 RGCC FABP4 ADRB2 CAVIN2 SLC6A4 C10orf67 TOP2A FAM107A CLEC3B SFTPC AGER STX11 CLDN18 ERCC6L GYPE
